Paper: PMC7453834
Gene lists read by software from the paper's tables and supplementary files (Rummagene). Names were converted to human gene symbols, whatever the organism studied; row order is not kept.

Column: ehz919.nxml--Molecules
Caption: Table **1**  Clinical and experimental expression of molecules in atherosclerosis and senescenceAng IIAMPKCCL2FOXO3GATA4HMGB1HSP90IL1α/βIL6IL18MMP9MMP12mTORNF-κBNLRP3NR3C2OPGPI3Kp66ShcSIRT1STAT3TRAF6TRF2
Genes (14): NR3C2, FOXO3, NLRP3, TNFRSF11B, IL18, MMP9, MMP12, CCL2, TRAF6, IL6, SIRT1, HMGB1, STAT3, GATA4
